Source: Rummagene, which extracts columns of genes from supplementary tables. Genes are given as human symbols even where the study used another organism, and not in the table's order.

Genes (291): AACS, ABCA1, ABHD12, ABHD5, ACD, ACKR2, ACOT13, ACSS1, ACSS2, ADA, ADAM10, ADAM19, ADAMTS5, AIG1, AK4, ALAS1, ANK1, ANK2, ANTXR2, APOOL, APP, AQP11, ASAH1, ATP2C1, BACH1, BAZ2A, BCL10, BDH1, BGN, BNIP1, BOLA3, BRF2, CACNA2D1, CAMK2D, CARD19, CASQ2, CAV1, CBFB, CCR1, CD200, CD28, CD36, CD47, CDC42, CDH2, CDNF, CEBPB, CHCHD1, CHD3, CHPT1, CIART, CMC2, CNEP1R1, CNIH4, CORO1C, COX5B, COX6B1, COX7A1, COX7B, COX7C, CPNE3, CPQ, CRTAP, CRTC2, CXCL12, DAGLB, DBP, DCPS, DDX11, DDX3X, DIAPH2, DLL4, DNA2, DNAJC1, DNAJC19, DPM3, DUSP18, DUSP22, EFEMP2, EMC2, EMP2, ENG, ENPP3, ETFA, ETS2, FABP5, FAM110B, FBN1, FDX1, FITM1, FITM2, FKBP7, FOSB, FOXO1, FOXO4, FSD2, FST, FZD2, GAPDH, GBA1, GGT5, GNMT, GRB14, GSTK1, HCCS, HDAC2, HIVEP2, HLF, HMGCR, HOXA9, HSF1, HSPA13, HSPA14, IFIT2, IGFBP7, INSIG2, IPO11, IRX5, ITGA6, JAK1, JUNB, JUP, KCNMA1, KDM5A, KDR, KLF9, KMT2B, KMT2D, LAMC2, LBX1, LGALS9, LIMS1, LONP1, LPGAT1, LRRFIP1, MAPK3, MBD3, MBOAT1, MBP, MEF2D, MGA, MICU1, MIGA2, MPC2, MPPED2, MRGPRF, MRPL18, MRPL32, MRPL35, MRPL43, MRPL45, MRPS21, MRPS24, MRPS30, MSH2, MT-CO1, MT-ND1, MT-ND3, MT-ND4, MTHFD1, MTOR, MTRR, MYO1A, NARS2, NCEH1, NCK1, NDUFA1, NDUFA3, NDUFAF2, NDUFB10, NDUFB11, NDUFB5, NFIX, NID1, NIPSNAP3B, NOC3L, NR1D2, NR4A3, NRIP1, NRP1, NUCLEOLIN, NUP54, NUP98, OLFM1, OPN1MW, ORMDL2, OSR1, PARP11, PARP9, PBX1, PDE5A, PDE6D, PDGFA, PDGFB, PER1, PER2, PER3, PIGN, PLCL1, PLP1, PLPP3, PMS2, PNPT1, PON2, PPBP, PPIB, PPM1A, PPP3CA, PPP3CC, PPP4C, PPT1, PRKCSH, PRKD3, PSKH1, PTPN6, PXYLP1, RAB33B, RANBP1, RAP1GAP2, RASSF2, RFLNB, RFX1, RGMB, RGS2, RHEB, RNASE4, RORA, RPL13A, RPL17, RPL19, RPL27, RPS2, RPS27, RSL24D1, RTN2, SACS, SAFB2, SCAI, SDC4, SDHC, SDHD, SEC11C, SEC16B, SEPHS2, SH2B3, SH3BGRL2, SH3GLB1, SIAE, SKI, SLC25A1, SLC25A34, SLC25A5, SLC75A1, SLIRP, SLTM, SOAT1, SOCS4, SORD, SPCS3, SRBD1, SSH2, ST8SIA4, ST8SIA5, STAT3, TBX1, TBX3, TEF, TEFM, TGFB1, THADA, TIMMDC1, TJP1, TMED4, TMEM65, TMEM70, TMX4, TPRN, TRAK2, TXNL4A, UBP1, UCHL1, UPF1, UQCRB, UQCRQ, VEGFB, VMP1, VTN, YBEY, YWHAQ, ZBTB41, ZDHHC13
Column: mmc6.xlsx-5C_Leading_Edge_Pos_Enrichment-Supplemental_Table_5C_FLExDUX4_Ex_vs_FLExDUX4_Con_-_Leading_Edge_Among_Positively_Enriched_Gene_Sets
Caption: to identify core enrichment genes, upstream regulators, and regulatory networks (Tables S2, S3, S4, **S5**)  Table S5. FLExDUX4 Ex vs. FLExDUX4 Con Group IPA and GSEA results – Related to Figure 4Results from Ingenuity Pathway Analysis (IPA) and Gene Set Enrichment Analysis (GSEA) of DEG between FLExDUX4 Ex vs. FLExDUX4 Con Groups. Data in Tables S5A–S5H are as described in Tables S2A–S2H

Genes (320): ACD, ACTR8, ACVR1B, ADCY9, AGAP2, AK6, ANAPC13, ANK1, ANKRA2, ARFRP1, ARHGEF25, ARL10, ASPM, ATG13, ATP1B2, ATP6V0A1, ATP8A1, AUP1, BACH1, BAZ1B, BAZ2A, BCAS3, BCLAF1, BRAP, BRF2, BTAF1, CAMK2A, CBFB, CCDC50, CCDC88C, CCNL1, CDC42, CDK11B, CDK18, CDK5RAP3, CEBPB, CEP85L, CFAP69, CFL2, CHCHD1, CHD3, CHD6, CHMP4B, CIART, CLASRP, CLIC5, CLIP1, CLK4, CPAP, CPEB3, CUL9, DAZAP1, DBP, DDA1, DDX11, DDX3X, DHX15, DNAJB1, DUS3L, DVL1, EDF1, EEA1, EHBP1L1, EIF2A, EIF2B2, EIF2S2, EIF4G1, EIF5, EIF5B, EML1, ENC1, ERBB3, ETNK1, ETS2, EXOC5, EXOC8, EZH1, FAM8A1, FANCE, FCF1, FEN1, FLNA, FNIP1, FOSB, FOXO1, FOXO4, FUS, FXR2, FZD4, GNA15, GOLGA4, GON4L, GPATCH4, HDAC2, HIVEP2, HLF, HNRNPM, HOOK1, HSF1, HTATSF1, IFT20, ILF3, IMPDH1, INTS11, IPMK, IRS2, JAK1, JAK3, JPH2, JUNB, KDM5A, KIF13A, KIF1C, KLF9, KLHL21, KMT2B, KMT2D, KSR1, KY, LBX1, LCMT1, LDLR, LEFTY1, LONP1, LRRFIP1, LUC7L2, MAP3K4, MAP4, MAP7D3, MAPK12, MAPK8, MARK2, MAT2A, MBD3, ME1, MED7, MED9, MEF2D, MET, METAP2, MGA, MIB1, MIDN, MIS18A, MLEC, MRPL18, MRPL22, MRPS24, MRTO4, MSH2, MTOR, MTUS2, MVK, MYBPC2, MYH4, MYLK2, MYO18A, MYOM1, MYOM2, MYOT, NAP1L1, NASP, NBN, NEK6, NEK9, NEXN, NFIX, NFKBIA, NHERF2, NIF3L1, NKIRAS2, NLE1, NMRK1, NPHP1, NR1D2, NR4A3, NRIP1, NSUN2, NUCLEOLIN, NUDT16L1, NUP160, NUP50, NUP93, OBSCN, OFD1, OSR1, OXR1, PABPC4, PALLD, PAN3, PBXIP1, PDAP1, PDCD4, PDE4DIP, PDLIM7, PER1, PER2, PER3, PGRMC2, PHKA1, PIK3IP1, PIM3, PKIA, PLEK, POLR2A, POLR3E, POLR3GL, POR, PPID, PPIG, PPM1A, PPP3CA, PRKAB2, PRKG2, PROCR, PRP4K, PRPF39, PRPS1, PRRC2A, PSMC5, PTCD1, PWP1, RAB11FIP3, RAB12, RAB24, RABGGTB, RABL6, RAD21, RASD2, RCOR2, RFC4, RFX1, RHOBTB1, RIDA, RILPL2, RNF121, RNF185, RNMT, RORA, RPL27, RPN1, RPS2, RPS6KB2, RRM1, RTEL1, RTN2, RYR1, SAFB2, SAP30L, SETD7, SH3GLB1, SIK2, SKI, SLTM, SMARCD3, SMPX, SNCG, SOCS3, SPEG, SPEN, SPG7, SREK1, SRRM1, STAT3, SYMPK, SYNM, SYNPO2L, TAB1, TAF1D, TCAP, TEF, THAP3, TIAM1, TIMP3, TIMP4, TMEM63A, TNNT3, TNS2, TOB2, TPGS2, TPX2, TRA2A, TRDN, TRIB1, TRNT1, TRPM4, TRPV4, TSR1, TTF1, TUBA8, TUBE1, UBE2K, UBE2N, UBE2S, UBP1, UBR3, UBR4, UCP3, UNC45A, UPF1, USP2, USP37, USP40, USP47, UTP23, UXT, VAMP2, VCP, VPS37A, VWA8, WDR26, WDR43, WDR83, WHR1, YTHDF3, ZBTB41, ZCCHC24, ZPR1, ZRANB2, ZWILCH
Column: mmc6.xlsx-5D_Leading_Edge_Neg_Enrichment-Supplemental_Table_5D_FLExDUX4_Ex_vs_FLExDUX4_Con_-_Leading_Edge_Among_Negatively_Enriched_Gene_Sets

Genes (459): ABCA1, ABCA12, ABCA2, ABL2, ACAT1, ACAT2, ACVRL1, ADA, ADAM10, ADAM12, ADAM21, ADARB1, ADCY3, ADORA2A, ADRA1A, ADRA1B, ADRA1D, ADRM1, AEBP1, AGT, AHR, ALOX15, ANGPT2, ANPEP, AP2B1, AP2S1, AP4E1, APBA2, APEX1, APOA1, APOC3, APOE, APP, AR, ARCN1, ARF3, ARHGAP35, ARHGDIG, ARRB1, ARSA, ATG7, ATP1A1, ATP5IF1, ATP7B, ATXN3, AURKB, BACE1, BACE2, BACH1, BCKDK, BDNF, BMAL1, BMP10, BNIP3L, BRD4, CAB39L, CALHM1, CAMSAP2, CASQ2, CAV2, CCAR2, CCKBR, CCL11, CCN2, CCN5, CCR2, CD24, CD247, CD28, CD40LG, CD53, CD99, CDC42BPB, CDK19, CERS6, CHCHD2, CHD3, CHUK, CLDN9, CLN3, CLN5, CLOCK, CLPP, CLTA, CLTB, CLUH, CNTNAP1, COL18A1, COLQ, CPT1B, CRB2, CREB1, CREBBP, CREM, CRIPTO, CRY1, CRY2, CSF1R, CSF3, CSNK1E, CSNK2A2, CTLA4, CTSB, CTSG, CUL3, CX3CL1, CX3CR1, CYP7A1, DCN, DDX5, DIO3, DLL4, DMD, DNMT3B, DUSP1, DYSF, E2F1, E2F4, EBF1, ECE1, ECE2, ECSCR, ECSIT, EGF, EGFR, EGR1, EIF2AK3, EMP2, ENG, ENHO, ENTPD7, EP300, EPAS1, EPO, EPSTI1, ERBB2, ERBB3, ERG, ERRFI1, ESR1, ESR2, ESRRA, ESRRG, ETV5, F2, F2R, FABP4, FAS, FBXL2, FBXL20, FGF10, FGF2, FGF21, FGFR1, FILIP1, FILIP1L, FLCN, FLT1, FMN2, FMR1, FN1, FOLR1, FOXC2, FOXN3, FOXO1, FOXO3, FOXO4, FSHB, FSHR, FURIN, FZD9, GAL3ST1, GALNT4, GATA1, GDF2, GFI1B, GH1, GJA1, GLRX, GNA12, GNRH1, GSAP, GSK3B, GTF2H2, HAND1, HDAC3, HDAC4, HDAC5, HGF, HHEX, HIF1A, HM13, HMGA1, HMGCR, HMOX1, HNF1A, HNF4A, HNRNPA2B1, HNRNPDL, HNRNPH1, HOXA3, HRAS, HRG, HSF1, HSPA4, HTT, IAPP, ID2, ID3, IDO1, IFNG, IGF1, IGF1R, IGF2, IKBKB, IL11RA, IL1B, IL1R1, IL4, INHBE, INS, INSC, INSIG1, INSIG2, INSR, IPMK, IRAK3, IRF3, IRS1, ITGA9, ITM2C, JAK1, JAM2, KCNA1, KDM5A, KHSRP, KIT, KITLG, KLC1, KLF2, KLF3, KLK6, KRAS, LARP1, LCAT, LDB1, LEP, LEPR, LGALS3, LIF, LIPE, LIPG, LMO2, LPCAT3, LRBA, LRP1B, LRRK2, LSS, MACROD1, MAFB, MAOB, MAP2K5, MAP2K6, MAP7, MAPK7, MBD4, MECOM, MED13, MED30, MEIS1, MEX3A, MIA, MKNK1, MLXIPL, MLYCD, MMP2, MMP8, MPC1, MPO, MTPN, MTTP, MUC4, MYC, MYCBP, MYCL, MYCN, MYRF, MZF1, NCOA1, NDST1, NECAB3, NFIX, NFKBIA, NKX3-1, NOS2, NOTCH1, NPAS2, NPC1, NPC1L1, NPPB, NPPC, NPY, NR0B2, NR3C1, NR3C2, NR4A1, NREP, NRF1, NRG1, NRG2, NSD3, NUPR1, OCRL, OGA, OPRK1, OPRL1, OSM, PAIP2, PAK3, PAK4, PAX7, PCYT1A, PDCL3, PDE8A, PDX1, PDYN, PER1, PER2, PFKFB3, PGR, PI3, PIK3CA, PIMREG, PITX2, PKD2, PKM, PLAG1, PLAUR, PML, PNPLA1, POR, POSTN, POU2F2, PPARG, PPARGC1A, PRDX4, PRKAG3, PRKCD, PRKCE, PRMT3, PSEN1, PTEN, PTH, PTK2, PTPRB, PTPRR, QPCT, RB1, RETNLB, RGS2, RHEB, RHO, RHOJ, RICTOR, RNF181, RPL11, RRP1B, RTN1, RTN4R, S100A8, S100A9, SCARB1, SENP1, SERPINA3, SERPINC1, SETD2, SGCB, SGCD, SH3TC2, SHC3, SIRT1, SIRT2, SIRT6, SKIC8, SLC30A7, SMAD3, SMAD4, SMAD7, SMPD3, SMTNL1, SNTB1, SOAT1, SOCS3, SOX10, SOX2, SP1, SPARC, SPI1, SPTBN4, SREBF2, SSPN, STARD3, STAT4, STAT5A, STEAP3, STK11, STMN2, STRA6, STX12, STXBP1, STXBP2, SUCNR1, SULF2, SUMO3, SYNJ1, SYP, TAF4B, TAF6, TBP, TCF7L2, TCHH, TET3, TFAP2C, TGFB1, TGFB3, TGFBR2, TGM2, THRA, THRB, TIMELESS, TIMP3, TLE3, TNF, TNFRSF1A, TNFSF11, TNK1, TOM1, TP53, TP73, TREM2, TRHR, TTL, TWF2, UCP1, UPF2, UPF3B, USP8, VCAN, VEGFA, VHL, VIP, WBP2, WNT1, WNT3A, WT1, XBP1, YY1, ZDHHC21, ZUP1
Column: mmc6.xlsx-5F_IPA_Upstream_Regulators-Supplemental_Table_5F_FLExDUX4_Ex_vs_FLExDUX4_Con_-_IPA_Upsreatm_Regulators

Genes (12): ADORA2A, CCR2, CD40LG, CPT1B, DDX5, EPAS1, ESR1, HIF1A, IL4, LEP, PPARGC1A, VHL
Column: mmc6.xlsx-5G_IPA_Regulator_Effects-Unnamed_4

Genes (88): AACS, ABL2, ACTA1, AKAP11, ANO1, ATP6AP2, ATP7A, BAG4, BCAR1, BRCA2, CSPG4, CTDSP2, DAAM1, DACT1, DAGLA, DLG1, EIF4E, EPHA4, FGF2, GGT5, GNA13, HAS2, HERPUD1, IBTK, ILDR2, IMMT, INSR, JUN, KDM5D, LBH, LPIN3, MAP1B, MAPK14, MAPK3, MINK1, MPZL1, NAAA, NBL1, NCK1, NEO1, NR3C1, NREP, NUAK1, PACS2, PBX1, PHB2, PHIP, PLCL1, PPARGC1B, PPP4R3B, PPP6R2, PRKACB, PTGS1, PTPN21, RAB8A, RAC1, RAF1, RAMP1, RPH3AL, RPS6KA5, RPS6KB1, RRAGD, SELENOS, SFN, SGCD, SHC4, SIPA1L1, SLC9A7, SOCS4, SOD1, SOD2, SOS1, SPRED1, STAT5B, STXBP5, TBX1, TBX5, TGFB1, THNSL2, TLCD2, TMTC4, TNXB, UPF2, URI1, VAV1, ZBTB33, ZDHHC2, ZNRF3
Column: mmc7.xlsx-6C_Leading_Edge_Pos_Enriche-Supplemental_Table_6C_FLExDUX4_Ex_vs_WT_Ex_-_Leading_Edge_Among_Positively_Enriched_Gene_Sets
Caption: core enrichment genes, upstream regulators, and regulatory networks (Tables S2, S3, S4, S5, and **S6**)  Table S6. FLExDUX4 Ex vs. WT Ex Group IPA and GSEA results – Related to Figure 4Results from Ingenuity Pathway Analysis (IPA) and Gene Set Enrichment Analysis (GSEA) of DEG between FLExDUX4 Ex vs. WT Ex Groups. Data in Tables S6A–S6H are as described in Tables S2A–S2H

Genes (141): ACAD8, ACOT2, ADAM15, ADAMTS9, ADARB1, AKR1A1, ALDH2, ALDH6A1, ALPK1, ANLN, ARMCX1, ASXL1, BCCIP, BIRC3, BLM, CASP1, CCNI, CHCHD1, CIB1, COA5, CPSF3, CRLF3, CSTF1, CTDSP2, CUL2, CUL9, DCTN6, DECR1, DHCR24, DLG1, DNAJC11, EIF4E, EPHB2, FAM162A, FASTKD4, FBXO4, FLNA, FOXO4, FXR2, FZD5, GMPR, GOLGA2, GPN1, HADHA, HAX1, HSP90AA1, IL34, IMMT, IMPDH1, INSR, JMJD6, JUN, KCNAB2, KCNF1, KYAT3, LNX2, LUC7L3, MAPK14, MAPK3, MED27, METAP1D, METTL15, MOCS3, MRPL12, MRPL24, MRPL4, MRPL58, MRPS26, MRPS6, MRRF, MTFR1L, MTOR, MYD88, NCBP2, NCBP3, NCK1, NDFIP2, NFKBIA, NLN, NR3C1, NUBPL, OTUD5, P4HTM, PBX1, PCNT, PDHB, PHB2, PIM3, POLR3G, PON2, PRDX3, PRDX6, PTCD1, PTGR3, PUM2, PYCARD, RAF1, RASD2, RBMX2, RDH14, REEP1, REEP4, RIDA, RNF121, RPS6KB1, SCAF4, SCP2, SELENOS, SENP5, SFXN4, SLC19A2, SLC25A10, SLC25A22, SLC29A3, SLC35D4, SLC43A3, SLTM, SOD1, SOD2, SORD, SREK1, STAT5B, STOM, STXBP1, TAF4, TANGO2, THAP1, TIMP4, TRAF2, TRIM23, TRIM25, TRPC3, TTC4, TUBA4A, TUFM, UBR7, UCP3, UQCC3, URI1, USP37, WDR83
Column: mmc7.xlsx-6D_Leading_Edge_Neg_Enriche-Supplemental_Table_6D_FLExDUX4_Ex_vs_WT_Ex_-_Leading_Edge_Among_Negatively_Enriched_Gene_Sets

Genes (280): ABCC8, ACKR1, ADIPOR1, AGT, ALG2, ALS2, AMPH, ANPEP, AP1M1, API5, APOC3, APP, ARHGAP25, ARHGDIA, ARHGEF25, ARHGEF28, ASAH1, ASXL1, ASXL2, ATF1, ATM, ATP5IF1, ATP6AP2, BACH1, BARX2, BATF2, BCL6, BDNF, BORCS8-MEF2B, BRD7, BTG1, CAMK2B, CAMP, CAPN3, CASK, CBL, CCDC22, CCNK, CCNQ, CD24, CD40LG, CDK10, CDK19, CDK7, CELF1, CERS3, CERS5, CHCHD6, CHI3L1, CLCN5, CLOCK, CLPP, CLUH, CNR1, COL4A3, COMMD1, COPS4, COPS6, CPT1B, CSF3, CST3, CST5, CTDNEP1, CTSG, CUL4B, CX3CL1, CX3CR1, CYLD, CYP51A1, DACT1, DAG1, DDB2, DEK, DHTKD1, DIABLO, DIS3L2, DOCK1, E2F3, E2F4, EBF1, EDN1, EDNRA, EGF, EGFR, EHHADH, EI24, EIF2AK3, EPHB4, EPSTI1, ESR1, ESR2, F2, FAM168A, FANCD2, FANK1, FBXW7, FGFR1, FICD, FILIP1, FKRP, FMR1, FN1, FOLR1, FOXO1, FRAT1, GADD45B, GAST, GFI1, GFPT1, GSDMB, GSTM5, GTF2E1, GTF2F1, H1-6, HACE1, HAVCR1, HAVCR2, HDAC3, HDAC6, HGF, HOXA10, HOXC6, HRAS, IER3, IGBP1, IKBKG, IL10, IL2, INSIG1, IRAK3, ITGAV, ITGB1, KALRN, KDM5A, KIF21A, KIF26A, KLF3, KLK1, KMT5A, KNG1, KRAS, KRIT1, KRT71, L3MBTL1, LEP, LMNA, LTK, MACROD1, MAP2K4, MAP2K5, MAP3K1, MAP3K3, MAPK14, MAPT, MB, MBTD1, MECOM, MEF2D, MET, MFAP4, MKNK1, MLYCD, MMP14, MMP8, MRTFA, MRTFB, MYCL, MZF1, NAB2, NDST1, NFKBIA, NGF, NLRX1, NMB, NOXO1, NPPB, NR3C1, NR3C2, NUDT6, NUP155, NUPR1, OBSCN, OPA1, PDGFC, PDZD11, PF4, PGF, PI3, PISD, PITX2, PLEKHA7, PNN, PPARA, PPARG, PRDM5, PREX1, PRKAG3, PRKCB, PRKCZ, PRKDC, PSAP, PSEN1, PSG1, PTK2B, PTPRR, RAB1B, RB1, RBP4, RBPJ, RDH11, REL, RELB, RHBDF1, RIC8A, RICTOR, RLN2, RNF7, RPTOR, RUNX3, RYR1, SBDS, SCD, SEM1, SEMA5A, SEMA7A, SENP5, SERPINF1, SETD2, SH3TC2, SI, SIRT2, SIRT6, SLC12A5, SLC25A4, SMARCA5, SMARCB1, SNRPE, SNX5, SOD1, SOX2, SP1, SPARC, SPINT2, SPOP, SRPK1, SRSF9, STAT4, SUPT20H, SVIL, TAB1, TAF4, TAF4B, TARDBP, TCOF1, TGFB1, TGFB3, THRAP3, TIAM1, TIFA, TLR9, TMC6, TMC8, TNFAIP3, TP53, TP73, TRAF7, TRIM23, TRPM8, TSC2, TSKU, UBQLN2, UCHL1, UPF2, USP19, VANGL1, VCAN, VEGFA, VEGFB, WARS1, WASHC5
Column: mmc7.xlsx-6F_IPA_Upstream_Regulators-Supplemental_Table_6F_FLExDUX4_Ex_vs_WT_Ex_-_IPA_Upsreatm_Regulators

Genes (448): ABCB7, ABCC9, ABCD3, ABHD14B, ABLIM3, ACAA2, ACAD11, ACAD8, ACADL, ACADM, ACADVL, ACAT1, ACBD4, ACKR3, ACOT13, ACOT2, ACSL1, ACSS1, ACTA2, ACTN2, ACTN4, ADAM15, ADAMTS9, ADGRF5, ADGRG1, ADIG, ADPRHL1, AGPAT3, AIFM1, AIFM2, AK1, AKAP1, AKT3, ALAS1, ALAS2, ALDH2, ALDH9A1, ALDOA, ALDOC, ALPL, AMIGO3, ANGPTL4, ANK2, ANXA3, APP, AQP7, ARHGAP24, ATP1A2, ATP1B1, ATP2A2, ATP2B1, ATP2C1, ATP6V0B, AURKAIP1, BAG3, BAP1, BBS4, BCAP31, BCKDHA, BDH1, BID, BMAL1, BOLA3, C3AR1, CALD1, CAT, CAV1, CAVIN1, CCNI, CD200, CD36, CD93, CDH5, CDKN1A, CDS1, CDS2, CHCHD7, CHPT1, CISD1, CKAP4, CKMT2, CLDN5, CLPP, CLSTN1, CLUH, CLYBL, CMC2, COL4A1, COL8A1, COQ10A, COQ7, COQ8A, COX10, COX4I1, COX5A, COX5B, COX6A1, COX6A2, COX6B1, COX6C, COX7A1, COX7A2, COX7A2L, COX7B, COX7C, COX8A, COXFA4, CRYAB, CSRP1, CSRP3, CYC1, CYGB, DCAKD, DDAH2, DDIT3, DDT, DECR1, DGAT2, DHRS3, DHRS4, DLAT, DLD, DLST, DNAJC5, DUSP18, DUT, ECH1, ECHS1, ECI1, ECM2, EDNRB, EFHD1, EFNA1, EFR3B, EGLN3, ELOVL5, ENDOG, ENG, ENO3, EPHX2, ERBB2, ERG28, ESAM, ESRRB, ETFA, ETFB, ETFDH, ETFRF1, ETHE1, F2R, FABP3, FABP4, FADS6, FAH, FAM162A, FAM3C, FASTKD4, FGF1, FHL1, FITM2, FKBP4, FMC1, FZD5, G0S2, GABARAP, GALT, GATC, GBE1, GCDH, GGTA1, GHITM, GOT1, GOT2, GPIHBP1, GPT, GSTK1, HACD2, HADH, HADHA, HADHB, HAT1, HIBADH, HIP1R, HK2, HOMER2, HSD17B10, HSD17B11, HSD17B4, HSDL2, HSP90AA1, HSPA9, HSPB6, HSPB7, HSPE1, HYCC2, ICAM2, IDH2, IDH3B, IDNK, IGFBP7, IMMT, IMPA2, INPP4B, ISCA1, ISCU, ITGA1, ITGA6, KCNAB2, KCNJ8, KDM4B, KDR, KYAT3, LDHA, LDHB, LETM1, LIG1, LIMS1, LIMS2, LMNA, LPL, LRG1, LRP1, MAVS, MB, MBP, MCEE, MCUR1, MDH1, MDH2, MDK, METTL15, MFGE8, MFN1, MGLL, MIGA2, MIMS1, MPC1, MPC2, MPDU1, MRPL12, MRPL14, MRPL24, MRPL28, MRPL3, MRPL34, MRPL4, MRPL45, MRPL47, MRPL55, MRPS14, MRPS15, MRPS24, MRPS33, MRPS35, MT-CO1, MT-ND1, MT-ND6, MTX2, MYADM, MYBPC1, MYH1, MYH10, MYH2, MYH9, MYL12A, MYL9, NACC2, NCEH1, NDRG1, NDUFA1, NDUFA10, NDUFA11, NDUFA13, NDUFA3, NDUFA5, NDUFA6, NDUFA8, NDUFA9, NDUFAB1, NDUFAF3, NDUFB10, NDUFB11, NDUFB2, NDUFB3, NDUFB5, NDUFB7, NDUFB8, NDUFB9, NDUFC1, NDUFC2, NDUFS3, NDUFS4, NDUFS6, NDUFS7, NDUFS8, NDUFV1, NDUFV2, NDUFV3, NFAT5, NHERF2, NOTCH4, NPEPPS, NPR2, NRP1, NTN4, NUDT13, NUP43, OCEL1, OGDH, OLFM1, OXCT1, PACSIN2, PAM, PAM16, PANK1, PARK7, PARP11, PARVA, PAXIP1, PCK2, PDHA1, PDHB, PDK4, PDLIM1, PDP2, PECAM1, PFKM, PGM5, PHB2, PHYH, PIGQ, PITPNB, PITPNM2, PKM, PKP4, PLA2G12A, PLBD1, PLIN3, PLIN5, PMM1, PMM2, PMVK, PNPLA2, PNPLA3, PPARA, PPIF, PPM1K, PPP1R1A, PPP1R2, PRDX2, PRDX5, PRDX6, PRKAA2, PRKAG1, PRKD1, PRKG1, PTCD3, PTGR2, PTPRB, PTPRG, PVR, QRSL1, RANBP1, RETSAT, RFLNB, RGS2, RGS4, RHOT2, RHOU, ROMO1, RPS9, RSAD2, RSL24D1, S100A1, S100A6, S1PR1, SDHB, SDHC, SDHD, SDR39U1, SERPINF1, SH3GLB1, SIGMAR1, SLC16A1, SLC16A12, SLC25A11, SLC25A13, SLC25A20, SLC25A22, SLC25A3, SLC25A34, SLC25A36, SLC27A1, SLC35D4, SLC41A1, SLCO3A1, SMYD4, SOD2, SORBS1, SQLE, SRBD1, SRI, ST6GALNAC4, STARD10, STEAP4, STOM, SULT1A1, SYNJ1, TANGO2, TEK, TENM3, TES, THEM4, TIE1, TIMM10B, TIMM21, TJP1, TMEM14A, TMEM176B, TMEM186, TMEM47, TMEM65, TMOD3, TMSB4X, TMX2, TPI1, TPST1, TRAK2, TTC19, TXN2, UBL5, UBP1, UPP2, UQCR10, UQCR11, UQCRB, UQCRC1, UQCRC2, UQCRFS1, UQCRH, UQCRQ, VEGFB, VSIG10, WASF2, WFS1, XDH, ZFPM1, ZFPM2
Column: mmc4.xlsx-3C_Leasding_Edge_Pos_Enriched-Supplemental_Table_3C_Wt_Ex_vs_WT_Con_-_Leading_Edge_Among_Positively_Enriched_Gene_Sets
Caption: and 2 that was reduced with exercise (Figure 3A). The chord diagram in Figure **S3**  Table S3. WT Ex vs. WT Con Group IPA and GSEA results – Related to Figure 3Results from Ingenuity Pathway Analysis (IPA) and Gene Set Enrichment Analysis (GSEA) of DEG between WT Ex vs. WT Con Groups. Data in Tables S3A-S3H are as described in Tables S2A–SH

Genes (358): ABL2, ACTA1, ACTB, ACTN3, ACVR1B, ACVR2B, ADAMTS1, AGL, AK1, AK6, AKAP11, ALDOA, ALDOC, ALPK1, ANAPC2, ANAPC5, APEX1, APP, AR, ARID4A, ARIH2, ARL6IP4, ARL8B, ATF7, ATP2A1, AURKA, BACE1, BACH1, BAG4, BAP1, BCAP31, BCCIP, BFAR, BHLHE41, BICRAL, BIRC2, BMP2K, BUD13, C2CD3, CALM1, CALM3, CAMK1, CAMK2A, CAMK2G, CAPN6, CARMIL1, CASQ1, CCDC146, CCDC88C, CCNK, CCNL1, CCNT2, CD81, CD86, CDC34, CDK19, CELF2, CEP170B, CFAP20, CIMAP1D, CIPC, CLIC5, CLIP1, CMYA5, CNOT10, CPEB1, CPEB3, CPEB4, CPSF2, CSMD1, CTBS, CTNNB1, CTSB, CTSD, CTSL, CUL3, CUL5, CUX1, DBI, DBP, DCAF13, DCAF17, DCAF4, DCAF8, DCUN1D2, DDRGK1, DDX39B, DHDH, DKC1, DLG1, DMAP1, DNAJB14, DNASE1L1, DPP9, DUSP1, DUSP10, DUSP3, DYNC1LI1, DYSF, EEF2K, EGLN2, EIF4G3, ELK1, ENDOG, ENO3, EPC2, ESR1, EZR, FASTKD2, FBXL4, FBXW11, FEM1A, FGF2, FMN2, FNIP1, FOS, FOXP2, FUS, FXN, GABARAP, GAPDH, GNL3, GON4L, GPC1, GPD1, GPD2, GRB2, HBP1, HDAC7, HECTD3, HELB, HERC2, HERPUD1, HHATL, HIPK3, HIVEP2, HK2, HLF, HNRNPF, HOMER1, HOOK3, HR, HSP90AA1, HTATSF1, IBTK, IFT88, INSR, IRS1, JADE1, JAK2, JARID2, JUNB, KDM5B, KLHL8, KMT2D, KMT2E, KMT5A, LAPTM4B, LARP1, LARP4, LBX1, LDHA, LMTK2, LRP1, LTN1, LYPLA2, MAFG, MAML3, MAP2K2, MAP2K4, MAPK14, MAPKBP1, MARK2, MAST4, MAT2A, MCM7, MED4, METAP2, METTL13, METTL21C, MLEC, MLF1, MLLT11, MOSPD1, MSN, MSTN, MTCL1, MTUS1, MVB12B, MYH8, MYLK2, MYLK4, MZT1, NDUFA13, NEDD4, NEDD4L, NEK7, NELFA, NELFCD, NEU1, NEU2, NFATC3, NFE2L2, NFIA, NME5, NR1D2, NR3C1, NRIP1, NSRP1, NUDCD2, NUP210, OSGEP, OXR1, PAFAH1B1, PARK7, PBRM1, PCF11, PCGF1, PCGF5, PCM1, PDE4DIP, PDGFA, PER2, PER3, PFKM, PFKP, PFN2, PHF20L1, PHF7, PHIP, PHKA1, PHKA2, PHKB, PHKG1, PIK3CD, PKM, PLAA, PLEKHA7, POGZ, POLR1C, PPID, PPP2R2C, PPP3CA, PPP3CB, PPP3R1, PRKAA2, PRKAB2, PRKAG3, PRKCA, PRMT5, PSMD13, PSMD8, PSME1, PTGES3, PTTG1IP, PUM2, PYGM, QSER1, RAB12, RABGGTB, RAF1, RASGRP3, RBFOX1, RBM15, RBM19, RBM24, RBPMS, RCBTB1, RDX, REEP1, REV3L, RMI2, RNF128, RNF144B, RNF167, ROCK2, RORA, RPP25L, RPS6KB1, RPS9, RRAGD, RRS1, RTCA, SATB1, SCN4A, SCTR, SEC13, SERTAD1, SETD5, SETD7, SFR1, SH3GLB1, SKIC3, SLC8A1, SMAD3, SMG7, SMTNL2, SMYD2, SOCS7, SOX6, SPAST, SPEG, SPOCK3, SREBF1, STAG2, STAT5B, STK35, STT3B, SUGP1, SVIL, SYNM, SYVN1, TAF13, TAF1B, TCEAL7, TEF, TESK1, THAP6, TIGAR, TIMP3, TLK1, TMEM63A, TNKS, TNNC2, TNNI2, TNNT3, TPI1, TRIM54, TRIOBP, TTC3, TTLL7, TUBA8, TYK2, UBA6, UBE2D1, UBN1, UBR3, UBXN1, ULK1, UPF2, URI1, USE1, USP2, USP25, USP47, UTP3, VHL, VPS36, VPS37A, WDR35, WDTC1, WEE1, WNK1, WNT4, ZBTB38, ZC3H10, ZC3H7B, ZFHX3
Column: mmc4.xlsx-3D_Leading_Edge_Neg_Enriched-Supplemental_Table_3D_WT_Ex_vs_WT_Con_-_Leading_Edge_Among_Negatively_Enriched_Gene_Sets

Genes (873): AATF, ABCB4, ABCC8, ABHD5, ABL1, ACLY, ACO1, ACOX1, ACP1, ACSL4, ACTC1, ACTG1, ACVR1C, ACVRL1, ADAM10, ADAMTS1, ADIPOQ, ADIPOR1, ADM2, ADORA2A, AGER, AGT, AHR, AIFM1, AIP, AK1, AKAP13, AKT1, AKT2, AKT3, ALDH1A2, ALKBH5, ALPL, ANGPT2, ANGPTL4, ANXA7, AP2B1, APBB1, APC, APEX1, APLN, APOA1, APOC3, APOE, APP, AR, ARHGAP1, ARHGDIA, ARID1B, ARID5B, ARNT, ASH2L, ASXL1, ASXL2, ATF4, ATF6, ATF7, ATG7, ATIC, ATM, ATN1, ATP1A2, ATP2A1, ATP2A2, ATP5IF1, ATP7B, ATXN1, B4GALNT1, BACE1, BACH1, BAG1, BAG3, BARX2, BCAR1, BCAS2, BCKDK, BCL2L12, BCL3, BCL6, BCO1, BCO2, BCR, BDNF, BHMT, BID, BMAL1, BMI1, BMP6, BMPER, BRAF, BRCA1, BRCA2, BRD2, BRD4, BRD7, BRD8, BSCL2, BTRC, BUB3, C1QTNF2, C2CD5, CAB39L, CALCR, CALR, CAMK2G, CAMK4, CASQ2, CASZ1, CAV1, CBL, CBLC, CCAR2, CCN1, CCN2, CCN5, CCNC, CD24, CD300LF, CD38, CD44, CDCA2, CDH13, CDH2, CDH5, CDK5, CDKN1B, CDKN2C, CDON, CEBPA, CEBPB, CELF1, CERS2, CETP, CFB, CGA, CHCHD5, CHD4, CHRNA3, CHUK, CIDEC, CIP2A, CLDN7, CLOCK, CLPP, CLPX, CLUH, CMYA5, CNBP, CNR1, CNTF, COL18A1, COL6A1, COLQ, COMMD1, COX4I1, CPT1B, CR1L, CREB1, CREBBP, CREBZF, CRK, CRY1, CRY2, CSF1, CSF3, CSNK2A2, CST3, CST5, CTH, CTNNB1, CTNNBIP1, CTSB, CTSG, CUEDC2, CUL3, CUL4B, CX3CR1, CXXC4, CXXC5, CYB5R4, CYP19A1, CYP1A1, CYP2C9, CYSLTR1, DCN, DDB2, DDX3X, DDX5, DGAT1, DGCR8, DHCR24, DIABLO, DICER1, DKK1, DLX4, DMD, DNAJA3, DNAJC3, DNMT3A, DNMT3B, DNMT3L, DOHH, DPP4, DRD1, DUOX2, DUSP1, DYNLL1, E2F1, E4F1, EAF2, EBF1, EDN1, EDN3, EGFR, EGR1, EGR2, EHD2, EHHADH, EID2, EIF2A, EIF2AK3, EIF2AK4, EIF4E, EIF4G2, EIF5A, ELF2, ELL, ELP1, EMP2, ENG, ENPP1, EOMES, EP300, EPAS1, EPC1, EPO, ERBB2, ERBB3, ERBB4, ERBIN, ERG, ESR1, ESR2, ESRRA, ESRRG, ETS2, ETV5, F2, F2R, FABP1, FANCD2, FAS, FASN, FBXW7, FFAR4, FGF1, FGF10, FGF19, FGF2, FGF21, FGF4, FGFR3, FGFR4, FHIT, FHL2, FKBP4, FKBP5, FLCN, FLT1, FMN2, FMO3, FMR1, FNDC5, FOLR1, FOS, FOXA1, FOXC2, FOXF2, FOXM1, FOXO1, FOXO3, FOXO4, FRMD6, FRS2, FST, FTH1, FUT8, FZD8, GABRG2, GADD45B, GAST, GATA1, GATA2, GATA4, GATA6, GCK, GCLC, GCLM, GDF11, GDF2, GGA1, GGA3, GH1, GIP, GLI1, GNA11, GNA12, GNA15, GNAQ, GNB3, GNL1, GNL2, GNRH1, GPAT3, GPR17, GPS1, GPX1, GRB10, GRIN3A, GRK2, GRM5, GSK3B, GTF2I, H1-2, H2AX, HAND1, HAND2, HBEGF, HBP1, HCRT, HDAC4, HDAC5, HEY1, HGF, HGS, HHEX, HIF1A, HIPK2, HK2, HMGA1, HMGA2, HNF4A, HNRNPAB, HNRNPD, HNRNPH1, HNRNPK, HNRNPU, HOMER2, HOXA10, HOXA9, HOXC8, HRAS, HSD11B1, HSD17B4, HSF1, HSPA5, HSPB1, HTATIP2, HTT, HUWE1, ICMT, IFITM1, IFNA2, IFNAR1, IFNB1, IFNG, IFRD1, IGBP1, IGF1, IGF1R, IGF2, IGF2BP1, IGF2BP2, IHH, IKBKE, IKZF1, IKZF3, IL13, IL15, IL1A, IL1B, IL3, IL4, IL5, ING1, INHA, INS, INSIG1, INSR, IPMK, IREB2, IRF7, IRF8, IRS1, ITM2B, JAG1, JUN, KDM1A, KDM4A, KDM5A, KDM5B, KDM8, KIF3A, KLF11, KLF15, KLF17, KLF2, KLF3, KLF7, KMT2D, KRAS, KSR1, LAMA2, LCK, LCOR, LDB1, LDHB, LDLR, LEP, LETMD1, LIF, LIMS2, LIPE, LMNA, LMNB1, LMO2, LMX1A, LMX1B, LONP1, LOXL2, LPIN1, LPL, LRP1, LRP6, LRPAP1, LRRC8C, LSP1, MACROH2A1, MAGEA4, MAP2K1, MAP2K5, MAP2K6, MAP3K1, MAP3K7, MAP4K4, MAPK1, MAPK13, MAPK14, MAPK3, MAPK6, MAPK7, MAPT, MASTL, MAT1A, MBD2, MBTD1, MCRS1, MCU, MECOM, MED13, MED14, MED30, MEF2C, MELK, MEX3A, MFSD2A, MIF, MLYCD, MMP12, MMP14, MMP2, MMP9, MPO, MRAS, MRTFA, MRTFB, MSI2, MSTN, MTOR, MTPN, MUC13, MXD1, MYB, MYBPC3, MYC, MYCN, MYF5, MYF6, MYH1, MYH11, MYOCD, MYOD1, MYOG, MYRF, MYZAP, MZB1, NAB2, NAE1, NANOG, NAT8, NCOA1, NCOA2, NCOA3, NCOA6, NCOR1, NCOR2, NDUFAF3, NEDD8, NEUROG1, NF1, NFAT5, NFATC4, NFE2L2, NFE2L3, NFIA, NFIX, NFKBIA, NFKBIB, NGF, NHERF1, NKX2-3, NKX3-1, NOS2, NOSTRIN, NOTCH1, NOTCH4, NOX4, NPAS2, NPC1, NPR1, NPY, NR0B2, NR1D1, NR1D2, NR3C1, NR3C2, NR4A1, NR4A2, NR4A3, NR6A1, NRAS, NRF1, NRG1, NRG4, NRIP1, NSA2, NTN4, NTRK2, NUAK1, NUBPL, NUCLEOLIN, NUMB, NUP155, NUPR1, OGA, OGT, OMA1, OPRK1, OSM, OSMR, OXT, P2RY6, PACS1, PAK1, PAK4, PARP2, PARPBP, PAX3, PAXIP1, PCBP4, PDE3A, PDE6B, PDGFC, PDGFRA, PDX1, PDYN, PDZD2, PEBP4, PEMT, PER1, PER2, PER3, PF4, PFKFB4, PGR, PIAS2, PIK3R1, PITX2, PKM, PLA2R1, PLAC8, PLAGL1, PLAUR, PLCG1, PLIN1, PLIN5, PLN, PMEPA1, PML, PNPLA2, POLR3G, POMC, POR, POU2F1, PPARA, PPARD, PPARG, PPARGC1A, PPARGC1B, PPIA, PPIF, PPM1D, PPP1CA, PPP1R14B, PPP1R1B, PPP3CA, PPP3R1, PPP5C, PRDM1, PRKAA1, PRKAA2, PRKAG3, PRKCB, PRKCE, PRKCI, PRKDC, PRKG1, PRKN, PRL, PRLR, PRMT1, PRMT5, PROX1, PSAP, PSEN1, PSEN2, PTCD1, PTCH1, PTEN, PTH, PTHLH, PTK2, PTP4A1, PTPMT1, PTPN11, PTTG1, PURA, PYHIN1, QKI, QRFP, RAB7B, RAC1, RAC2, RAF1, RALA, RALB, RARB, RASSF1, RASSF3, RB1, RBM5, RCAN1, RCE1, REL, RELA, RELB, RET, RETN, RFFL, RGS2, RHEB, RHO, RHOA, RHOJ, RICTOR, RIPK2, RLN2, RNF20, RNF31, RNF34, ROCK1, RORA, RPS6KA4, RPS6KA5, RPTOR, RRAD, RTN3, RTN4, RUNX1, RUNX3, RXFP2, RXRA, RXRB, RXRG, RYR1, RYR2, S100A9, S100B, S100P, SAT1, SATB1, SBDS, SCAP, SCD, SDC2, SDCBP, SENP2, SERPINF1, SERTAD2, SF1, SFN, SFRP1, SGPL1, SGPP2, SH3TC2, SIAH1, SIAH2, SIRT1, SIRT3, SIRT6, SIX4, SKI, SLC1A1, SLC27A2, SLC30A7, SLC39A14, SLC5A5, SMAD1, SMAD2, SMAD3, SMAD7, SMARCA1, SMARCA4, SMARCA5, SMTNL1, SMYD1, SOD1, SORL1, SOST, SOX10, SOX17, SOX2, SOX4, SOX6, SOX7, SP1, SP100, SP2, SP3, SPAG9, SPHK1, SPHK2, SPI1, SPIB, SPP1, SRA1, SRC, SREBF1, SREBF2, SRF, SRPK1, SRSF1, SRSF2, SSPN, SSRP1, STAR, STAT4, STAT5B, STAT6, STK11, STUB1, SUB1, SUCNR1, SUPT16H, SURF1, SVIL, SYNPO, SYVN1, TADA3, TARBP2, TBX2, TCF21, TCF7L2, TCL1A, TEAD4, TERF1, TERF2, TET3, TFAM, TFAP2C, TFE3, TFPI, TFRC, TGFB1, TGFB2, TGM2, THRA, THRAP3, THRB, TLE1, TLE3, TNF, TOP3A, TOR2A, TP53, TP73, TPPP2, TRAF2, TRAP1, TRDN, TREM1, TRIB3, TRIM25, TRPC3, TSC1, TSC2, TSG101, TSPYL2, TTC5, TTN, TWIST1, TWIST2, TWNK, TXN, TYMS, UBA1, UBA3, UBE2M, UBE3A, UCHL1, UCHL3, UCP1, UPF1, UPF2, USP11, USP19, USP28, USP7, USP8, UTRN, VCAN, VEGFA, VEGFB, VGLL4, VHL, VIP, WAC, WASF1, WDR5, WNT10B, WNT16, WNT2B, WNT3, WNT3A, WT1, XDH, XPC, XRCC5, YAP1, YBX1, YEATS4, YWHAG, YY1, ZBTB16, ZBTB48, ZBTB7A, ZBTB7B, ZC3H10, ZFHX3, ZFYVE9, ZNF106, ZNF451, ZYX
Column: mmc4.xlsx-3F_IPA_Upstream_Regulators-Supplemental_Table_3F_WT_Ex_vs_WT_Con_-_IPA_Upsreatm_Regulators

Genes (13): ADIPOR1, ATG7, DDX5, EIF2AK4, IGF1R, KDM5A, MECOM, MMP14, MYOD1, PITX2, RB1, TFAP2C, VEGFB
Column: mmc4.xlsx-3G_IPA_Regulator_Effects-Unnamed_4

Paper: PMC10770537 (part 1 of 3)
